Paper: PMC13652067
Gene lists read by software from the paper's tables and supplementary files (Rummagene). Names were converted to human gene symbols, whatever the organism studied; row order is not kept.

Column: KCBT_A_2732738_SM1233.docx-0-Table_S2_List_of_primary_and_secondary_antibodies
Genes (9): CHGA, MCM2, GAPDH, CTNNB1, SSTR1, BMP4, AXIN2, GLP2R, BIRC5

Column: KCBT_A_2732738_SM1233.docx-1-Table_S3_Top_ten_genes_upregulated_by_RA_agents_after_Sulindac_treatment
Genes (10): DKK4, IGF1R, BDNF, NGFR, NFKBIZ, BMP6, PRKACB, ETS2, PLA2G2A, SPP1

Column: KCBT_A_2732738_SM1233.docx-1-Table_S3_Top_ten_genes_upregulated_by_RA_agents_after_Sulindac_treatment_1
Genes (10): NGFR, FOSL1, SPP1, DKK4, BDNF, ITGA2, PRKACB, POLD4, NFKBIZ, CYLD

Column: KCBT_A_2732738_SM1233.docx-1-Table_S3_Top_ten_genes_upregulated_by_RA_agents_after_Sulindac_treatment_2
Genes (10): PTTG2, CCNB1, BAMBI, CDC25C, CCNA2, TTK, CDC25B, ID2, HSPA2, UBE2T

Column: KCBT_A_2732738_SM1233.docx-1-Table_S3_Top_ten_genes_upregulated_by_RA_agents_after_Sulindac_treatment_3
Genes (10): TTK, FLNA, TNFRSF10D, PTTG2, CDC25B, BAMBI, ID2, CCNB1, CCNA2, CDC25C

Column: KCBT_A_2732738_SM1233.docx-2-Table_S4_Top_ten_genes_downregulated_by_RA_agents_after_Sulindac_treatment
Genes (10): PLAU, ITGA6, ITGB4, LAMC2, DUSP4, ID1, SMAD3, POLD4, SOX9, PIM1

Column: KCBT_A_2732738_SM1233.docx-2-Table_S4_Top_ten_genes_downregulated_by_RA_agents_after_Sulindac_treatment_1
Genes (10): RAD51, PLAU, CAPN2, ITGB4, MAPK9, LAMC2, PLCE1, CDKN2B, FGF19, ITGA3

Column: KCBT_A_2732738_SM1233.docx-2-Table_S4_Top_ten_genes_downregulated_by_RA_agents_after_Sulindac_treatment_2
Genes (10): PLCG2, PRKAA2, DDIT3, POLB, TMPRSS2, DHRS3, BMI1, MAP3K13, EIF4EBP1, RAD52

Column: KCBT_A_2732738_SM1233.docx-2-Table_S4_Top_ten_genes_downregulated_by_RA_agents_after_Sulindac_treatment_3
Genes (10): TLR2, PLD1, CCND2, POLB, MAP3K13, PLCB4, EFNA5, VEGFA, DDIT3, EIF4EBP1
